Paper: PMC13575978
Gene lists read by software from the paper's tables and supplementary files (Rummagene). Names were converted to human gene symbols, whatever the organism studied; row order is not kept.

Column: v1.xml-TABLE_1-Unnamed_0
Genes (9): ATRAID, CNPY4, CWC15, HS6ST1, LRP1, SCARB2, SETMAR, TOR1AIP1, WWP2
